Source: Rummagene, which extracts columns of genes from supplementary tables. Genes are given as human symbols even where the study used another organism, and not in the table's order.

Genes (22): RB1 HLA-A TSC1 APC SMARCA4 CDKN2A EGFR PDYN NF1 CREBBP FBXW7 HRAS NOTCH1 AMER1 TP53 SMAD4 PTEN BRAF PIK3CA TNFAIP3 KEAP1 NFE2L2
Column: NIHMS392594-supplement-1.pdf-1-name
Caption: addition to whole-genome sequencing (WGS) of 19 samples and miRNA sequencing of 159 samples (**Supplementary Table S1.1**)

Paper: PMC3466113
